Paper: PMC7956170
Gene lists read by software from the paper's tables and supplementary files (Rummagene). Names were converted to human gene symbols, whatever the organism studied; row order is not kept.

Column: jcm-10-00910.nxml--Unnamed_0
Caption: As shown in **Table 3**  Correlations between disease activity parameters in high disease activity status of adult-onset Still’s diseasemPouchot scoreESRCRPferritinASTALTLDHIL-18IL-37
Genes (5): IL18, IL37, ESR1, GPT, CRP
